Paper: PMC7419027
Source: Rummagene, which extracts columns of genes from supplementary tables. Genes are given as human symbols even where the study used another organism, and not in the table's order.

Column: 10815_2020_1917_MOESM1_ESM.docx-1-Unnamed_0; 10815_2020_1917_MOESM1_ESM.docx-2-Unnamed_0
Caption: Our observations can be accessed in tables **1**  (DOCX 23.2 kb)
Genes (10): ACE2, CTSB, CTSL, PIKFYVE, TMPRSS11A, TMPRSS11D, TMPRSS11E, TMPRSS2, TMPRSS4, TPCN2
